Source: Rummagene, which extracts columns of genes from supplementary tables. Genes are given as human symbols even where the study used another organism, and not in the table's order.

Genes (8): PATJ SLC26A3 COL6A3 SYPL1 SLBP CACNA1B IGF2R SUZ12
Column: evu234.nxml--Gene
Caption: regions, with the top 16 regions with the occurrence greater than 1,000 shown in **table 3**  Annotation of the Top 16 Translocation Hot RegionsSYPL1LINC00486IGF2RCOL6A3CACNA1BADAMTS9-AS2SLBPINADLSUZ12SLC26A3

Paper: PMC4255766
